Paper: PMC6770790
Source: Rummagene, which extracts columns of genes from supplementary tables. Genes are given as human symbols even where the study used another organism, and not in the table's order.

Column: animals-09-00699.nxml--Gene_Name
Caption: by using 2‒ΔΔct as per Livak and Schmittgen [19]. Primer sequences are shown in **Table 2**  Primer sequences used for Real-time PCRβ-ActinReverseCYP7A1LDLRHMGCRSREBP-2SODCATGSH-Px
Genes (6): CAT CYP7A1 HMGCR LDLR SOD1 SREBF2
